Paper: PMC9709398
Gene lists read by software from the paper's tables and supplementary files (Rummagene). Names were converted to human gene symbols, whatever the organism studied; row order is not kept.

Column: Table1.xlsx-Sheet1-IL4I1
Caption: Click here for additional data file
Genes (12): IL12RB2, IL13RA1, IL18R1, IL18RAP, IL1R1, IL1RAP, IL1RN, IL33R, IL36R, IL4R, IL6, IL6R
